Paper: PMC9299679
Gene lists read by software from the paper's tables and supplementary files (Rummagene). Names were converted to human gene symbols, whatever the organism studied; row order is not kept.

Column: FEBS-289-1858.nxml--Protein
Caption: procedure is shown in Fig. S3A. We used in vitro transcribed RNAs from the CGSW**2**  In vitro‐determined interaction propensity of the proteins shown in Fig. 3 with the α‐Sat sequence CGSW2SMARCA5BAZ1BPRPF40ASMC1ASF3B1PRPF8RAD21SMC3
Genes (8): SMC3, RAD21, PRPF8, BAZ1B, SMC1A, PRPF40A, SMARCA5, SF3B1
